Paper: PMC4064326 (part 2 of 3)
Gene lists read by software from the paper's tables and supplementary files (Rummagene). Names were converted to human gene symbols, whatever the organism studied; row order is not kept.

Column: srep05371-s1.pdf-7-Gene_Name
Caption: Supplementary InformationSupplementary Figure legends_Figures_Tables
Genes (50): GJA10, SNX3, TAS2R16, UST, OPRM1, GMNN, SEMA3C, KCTD20, SRI, TAF11, ID4, MRPS33, GNL1, IL17F, NCAPG2, PEX3, FBXO30, ELAPOR2, RPL7L1, CD2AP, TUBB, CALU, RINT1, HS3ST5, TREML1, H2BC9, MRAP2, POLR1D, MICB, MTPN, FGL2, GINM1, ZDHHC14, NRSN1, CENPW, MED23, SLC35A1, FLOT1, EZH2, PLN, IMMP2L, TMEM170B, PLG, CDC50A, MYO6, TRIM27, CCND3, BPGM, PHTF2, RNF144B

Column: srep05371-s1.pdf-7-Gene_Name_1
Caption: Supplementary InformationSupplementary Figure legends_Figures_Tables
Genes (55): CCNH, CCDC127, NDFIP1, FRG1, LHFPL2, FAM13B, DROSHA, FBXO8, ATP6V0E1, DCP2, THG1L, FGF10, FGF1, IL6ST, EXOC3, ARB2A, LRRTM2, MAT2B, FGFR1OP2, DTWD2, DAP, SNX18, RIOK2, HOMER1, CSNK1A1, PLCXD3, TRIM36, DCTN4, MEF2C, ARL10, PTGER4, SELENOP, CBR4, RETREG1, PPID, LMBRD2, RPS23, GRAMD2B, SAR1B, CAMLG, MRPL22, ENC1, AGGF1, ELOVL7, CSNK1G3, ST8SIA4, DRD1, HTR1A, TSSK1B, GABRG2, CCDC69, B4GALT7, ARRDC3, RARS1, BRIX1

Column: srep05371-s1.pdf-7-Gene_Name_2
Caption: Supplementary InformationSupplementary Figure legends_Figures_Tables
Genes (56): NT5C2, CPSF1, ZNF22, BCCIP, HTRA1, ST3GAL1, APOBEC3A, CYRIB, STMN2, CIBAR1, LRRTM3, FRA10AC1, CH25H, REEP3, ZMYND11, CA2, MRPS28, OGDHL, MRPS16, PAPSS2, UTP23, GSTO1, THNSL1, CACUL1, CSGALNACT2, MRPL13, FABP5, CCSER2, GFUS, SYBU, CDC123, LRP12, WDR37, NBN, NKX6-2, SNCG, AKR1E2, OSR2, CCAR1, DCLRE1C, LARP4B, ARHGAP12, LRRC69, TRIB1, HACD1, POLL, ECD, DDX50, MED30, RALYL, GPIHBP1, CACNB2, DCAF4L2, CYP2E1, MBL2, MTDH

Column: srep05371-s1.pdf-7-Gene_Name_3
Caption: Supplementary InformationSupplementary Figure legends_Figures_Tables
Genes (53): PLS3, GUCY1B1, CTSB, ADGRL3, LDOC1, NAP1L3, ZC4H2, SPIN3, MAGED2, TMEM184C, ARFIP1, TMEM165, TSPAN5, STBD1, ARHGEF6, PPP3CA, MAGEB1, NOAZFP, AMELX, INTS12, SUMO2, NLGN4Y, TRAM1L1, ANKRD50, COX7A2L, TGIF2LX, ELOVL6, GPR34, C1GALT1C1, HUWE1, EDA2R, SERPINB6, CHIC2, RHOJ, HNRNPD, USP46, TMSB4X, SLC25A31, ZBTB33, RTL8C, H2BW1, MSN, MAGED4B, THOC2, TRMT5, DRP2, DDIT4L, PI15, MAPK10, XAGE5, MGST2, ARFGEF1, DUSP21

Column: srep05371-s1.pdf-7-Gene_Name_4
Caption: Supplementary InformationSupplementary Figure legends_Figures_Tables
Genes (57): PDIA3, PDE8A, PIP4P1, SNX33, MRPS18C, WDR12, GRIA2, RHOH, SLITRK2, CCR6, ERLIN2, RAB27A, HEXA, SNRPN, SCFD1, TBC1D1, DPH6, CPSF2, OCIAD2, SV2B, GOLGA5, HACD3, PIAS1, CLIC2, PSMB1, RAB28, LEPROTL1, MRPL41, SLCO3A1, STARD5, VPS18, CHP1, EMC4, GABRB3, LYAR, IMP3, NSMCE3, OR4Q3, SCAMP5, SEC23A, PACRG, RSL24D1, PML, MRFAP1, TBC1D19, CTDSPL2, HECTD1, MEF2A, GPR78, SIN3A, SPRED1, CETN2, GNPDA2, NRGN, LDHAL6B, MRPS11, NDN

Column: srep05371-s1.pdf-8-Gene_Name
Caption: Supplementary InformationSupplementary Figure legends_Figures_Tables
Genes (90): RERE, SMIM12, GPBP1L1, MECR, ELOVL1, ERRFI1, TXNDC12, LURAP1, EYA3, SNRNP40, MTF1, TMEM50A, RER1, JAK1, MAGOH, ATP5IF1, DHRS3, PCSK9, SFN, MACO1, CLIC4, CEP85, ZBTB17, EFCAB7, SESN2, S100PBP, CMPK1, EMC1, SSBP3, STX12, ATP6V0B, IFI6, ATG4C, VWA1, UQCRH, TPRG1L, TRAPPC3, TTC4, JUN, CPT2, ISG15, LRRC40, PIK3R3, AKR7A2, PPP1R8, SMAP2, FOXJ3, CTNNBIP1, PHF13, MAEA, GPN2, YTHDF2, ENO1, PPT1, FBXO42, TESK2, SH2D5, SLC35D1, EFHD2, HMX1, MMACHC, CELA3B, RAB3B, ADD1, PTP4A2, P3H1, GPX7, KPNA6, PPIH, TCEANC2, LEPR, PSMB2, BEND5, PCGF3, HECTD3, RPL22, FHL3, KLHL27, VAMP3, CDC20, TMEM59, RIMS3, FGR, DFFA, PITHD1, NECAP2, SRM, SSU72, ZMYM4, SRSF10

Column: srep05371-s1.pdf-8-Gene_Name_1
Caption: Supplementary InformationSupplementary Figure legends_Figures_Tables
Genes (89): ILF2, ST6GALNAC3, SMG5, HENMT1, TAGLN2, PLEKHO1, TLCD4, HAX1, PTGFR, S100A8, RPF1, ATP1A2, SCNM1, LRIF1, ZNHIT6, TRMT13, CD2, OTUD7B, CTTNBP2NL, CHRNB2, LRRC8D, PIGK, TMED5, PSMA5, GPHRB, ZCRB1, OAZ3, CNN3, RIT1, NOTCH2, CDC7, FCGR1A, AK5, OLFML3, PSMD4, TYW3, EXTL2, ATP5PB, LMO4, DPH5, PRMT6, SEC22B, ZRANB2, SLC16A1, TRIM45, FPGT, RHBG, LMNA, RABGGTB, GSTM2, IFI16, CKS1B, SLC16A4, NEGR1, MRPL9, WDR77, MRPS21, RAP1A, PSRC1, CAPZA1, SIKE1, MCL1, HAPLN2, DIPK1A, PEA15, TXNIP, SLC30A7, SF3B4, GOLPH3L, SNAPIN, EEIG2, BOLA1, SH3GLB1, CDC42SE1, THBS3, SLC25A24, PRKACB, TMEM167B, ATP1A1, PTPN22, AMY2B, SELENOF, CLCA1, DR1, RNF115, AHCYL1, GSTM3, OLFM3, TPM3

Column: srep05371-s1.pdf-8-Gene_Name_2
Caption: Supplementary InformationSupplementary Figure legends_Figures_Tables
Genes (87): REN, MGST3, ASTN1, PFDN2, RGS2, MAEL, PSEN2, TOR1AIP2, FCGR2A, FCGR2B, RGL1, GLUL, AKT3, ATF3, SLC41A1, CNIH4, PYCR2, SH3BP5L, GPR37L1, SDHC, CD46, TOMM20, TMEM183A, NEK2, EDEM3, PRDX6, METTL18, TMEM81, DTL, NUCKS1, TRIM11, ASPM, RXRG, ATP1B1, SNRPE, TLR5, STX6, XCL1, UCK2, SLC19A2, SYT2, COX20, CDC73, TBCE, MTARC2, B4GALT3, EPHX1, LYPLAL1, KCTD3, GREM2, TIMM8B, RGS5, SMYD3, RBM34, CACYBP, CD247, EXOC8, NCSTN, HSD11B1, FMO3, COQ8A, SERPINC1, TRMT1L, PGBD2, FMO2, RNF187, SFT2D2, NTPCR, ARF1, TSNAX, NEK7, PFKFB2, PIGC, LBR, GGPS1, DESI2, UAP1, ACBD6, NLRP3, TGFB2, CAMSAP2, LGALS8, BRINP3, UHMK1, DEDD, DUSP10, CENPL

Column: srep05371-s1.pdf-8-Gene_Name_3
Caption: Supplementary InformationSupplementary Figure legends_Figures_Tables
Genes (87): CTNNBL1, GUCD1, GNPAT, ESS2, PLCB1, MORC2, EIF2S2, TMX4, EMILIN3, SNRPD3, EWSR1, DUSP18, MAVS, ATP5F1E, SNRPB2, ADIG, POLR3F, VSTM2L, VPS16, FASTKD5, CSNK2A1, SNTA1, WFDC13, RTF2, BCL2L1, NSFL1C, ZNF280B, BLCAP, PEX26, TM9SF4, DRG1, CSE1L, DLGAP4, RASL10A, ROMO1, RBFOX2, PDRG1, ELMO2, TOP3B, PITPNB, ZHX3, EDEM2, ZFP64, SCAND1, RPRD1B, CST3, STX16, MAPRE1, ADNP, THAP7, SPATA2, NF2, GALNT2, GNRH2, DTD1, PCNA, YWHAH, IFT52, STAU1, HDHD5, TP53TG5, ZMAT5, EIF3D, TFIP11, NANP, SNAP29, THBD, APMAP, OSM, CRYBB2, TMEM74B, SACK1C, RHOU, MKKS, LAMP5, RBCK1, GAL3ST1, SF3A1, PET117, PAK5, SYNDIG1, LYSET, FLRT3, RBM12, NXT1, XBP1, KCNB1

Column: srep05371-s1.pdf-8-Gene_Name_4
Caption: Supplementary InformationSupplementary Figure legends_Figures_Tables
Genes (89): MRPL51, RRP7A, NELL2, WNT10B, SLC6A12, FKBP4, BORCS5, FBXL14, PHC1, PPFIBP1, STAC3, ACVR1B, VWF, SLC61A1, CD63, CENPM, LRTM2, ATP5F1B, POLDIP3, ATF1, KRAS, TAS2R13, RPS26, GRAP2, RASSF8, DRC2, MAP3K12, IRAK4, TULP3, ASB8, PCED1B, IPO8, MIEF1, CNTN1, TMEM117, CMAS, ETFRF1, ADAMTS20, ZBED4, SLCO1B3, NOL12, SLC11A2, OR6C4, CERK, EMG1, MLF2, SPRYD4, CACNB3, TMBIM6, YAF2, ESYT1, MAGOHB, PIANP, GXYLT1, RNF41, PRR13, RPL3, TEF, EP300, FGFR1OP2, TFCP2, PYM1, RDH16, GAPDH, CREBL2, SLC2A3, RABL2B, SLC4A8, ST13, PRKAG1, SLC38A1, MYL6, MRPS35, PHB2, ATF4, STYK1, MED21, LMBR1L, CDKN1B, TSPO, LDHB, SLC38A2, COX14, FAR2, NFE2, IL23A, ETFBKMT, PTGES3, TAS2R46

Column: srep05371-s1.pdf-9-Gene_Name
Caption: Supplementary InformationSupplementary Figure legends_Figures_Tables
Genes (85): TRAF1, GKAP1, ATP6V1G1, VLDLR, TMEM252, SEC61B, LPAR1, PPP3R2, KLF9, BHLHA9, TMOD1, ELAVL2, TAL2, MTAP, NFIL3, CDK20, PLAA, RAD23B, NMRK1, CENPP, DAPK1, NAA35, UGCG, PAFAH1B1, AQP3, FKTN, OR13C8, PRPF4, CHMP5, CAAP1, ACO1, STOM, CDC37L1, HSPA5, ZBTB5, RPL12, HSDL2, HACD4, DNAJC25, SLC25A51, EMC6, UBAP1, HNRNPK, RORB, SLC31A1, PALM2AKAP2, GNA14, STOML2, NTRK2, OGN, TMEM38B, ZNG1A, RNF20, TOPORS, CER1, STX17, SNAPC3, CREB3, TXN, APTX, TRMT10B, GLOD4, TNFSF8, FBP1, SYK, CDK9, ABITRAM, EEIG1, ALG2, INPP5K, TLE1, NDUFB6, NAIF1, RANBP6, ATOSB, AUH, CYB5D2, HSD17B3, PSMB6, SLC71A2, SMU1, GNAQ, SLC1A1, RRAGA, BICD2

Column: srep05371-s1.pdf-9-Gene_Name_1
Caption: Supplementary InformationSupplementary Figure legends_Figures_Tables
Genes (90): DERL2, BRCA1, SARM1, PNPO, COX11, TMEM106A, DRG2, SKA2, WSCD1, CASC3, PLSCR3, FXR2, SLC6A4, PSMB3, FKBP10, ATP5MC1, DHRS13, RASL10B, HNF1B, PSMD3, PGAP3, RETREG3, MED31, CCL3, STX8, RANGRF, RAB5C, UTP6, VAMP2, BLTP2, TMIGD1, COX10, KIF1C, LYRM9, KRTAP4-1, FNDC8, MPDU1, ZNHIT3, OMG, EZH1, ASIC2, CORO6, SMG8, CCDC42, SYNRG, NME2, VMP1, SPEM1, GJC1, PTRH2, SEPTIN4, PPM1D, TUBG1, SPOP, ZNF287, TRAPPC1, TRIM37, AATF, AKAP1, HSD17B1, LASP1, TXNDC17, MAP2K3, JUP, CCL11, GOSR1, CDK5RAP3, PIGW, COIL, GABARAP, CCL4L1, DNAJC7, RPL27, KCTD11, RHBDL3, SMARCE1, TOM1L2, SHMT1, WRAP53, WSB1, NUFIP2, UBB, HS3ST3A1, BECN1, MRPS23, ZNF652, MRPL10, CNTROB, HCRT, LIG3

Column: srep05371-s1.pdf-9-Gene_Name_2
Caption: Supplementary InformationSupplementary Figure legends_Figures_Tables
Genes (90): SLITRK1, SLITRK5, CDK8, MRPL57, KLF12, TPT1, TMEM94, STARD13, SAP30BP, POMP, PGS1, ZBTB14, ITM2B, RFXAP, RFC3, C1QL1, ELF1, UBL3, SIRT7, F10, KATNAL1, HMGB1, SOX21, RASL11A, UFM1, LPAR6, RCBTB1, PSMC5, CHAMP1, MTMR6, UBAC2, ZMYM2, ABHD13, JPT1, RAP2A, MED4, NAPG, DDX5, NDUFV2, CYTH1, MC5R, COMMD6, PCDH9, PSPC1, TYMS, PSMD12, PSMG2, CRHR1, CCDC47, RAB37, KBTBD6, CHMP1B, KPNA2, LHFPL6, RGCC, STOML3, KCNJ2, LCP1, ARL11, FBXL3, KLHL1, PCDH17, MRPS7, HTR2A, SEC14L1, TEX30, SOX9, SMCHD1, GOSR2, F7, ARGLU1, NAA16, GTF2F2, OR5L1, PRKCA, METTL2A, DNAJC3, STK24, ING1, TACO1, DCAKD, SLC7A1, NDC80, TWSG1, URAD, ALOX5AP, ALG11, ANKRD10, MAP2K6, SAP18

Column: srep05371-s1.pdf-9-Gene_Name_3
Caption: Supplementary InformationSupplementary Figure legends_Figures_Tables
Genes (90): HCST, RAB3D, CEBPG, RPS28, SS18, TMX3, SGTA, AQP4, AP1M1, ZNF397, KLF1, SLC25A23, WDR83OS, ST8SIA5, TMEM205, ACTL9, BST2, GNA11, GARRE1, GNG7, COPE, PLEKHJ1, MCOLN1, HNRNPL, PCP2, TXNL1, CNDP2, SUPT5H, AKAP8L, STX10, RETN, NFKBIB, CYB5A, ELOF1, MED29, RIT2, C2CD4C, IZUMO4, RLN3, WDR83, THOC1, ZNF790, SLC39A3, CYP4F22, ATP5F1A, ACTN4, TPGS2, LPAR2, ZNF345, TTR, SNRPD1, GADD45B, SPINT2, TIMM21, SDHAF1, CYP4F12, SMAD4, COX7A1, ABHD17A, KDSR, CDKN2D, VMAC, DYRK1B, RNF152, UBL5, LSM14A, ZNF24, TXNL4A, RPRD1A, SLC66A2, SCN1B, TNPO2, RBBP8, INO80C, GIPC3, ABHD8, PLEKHF1, JUNB, ICAM3, CXXC1, GAMT, ACP5, ZNF177, USE1, MRPL34, ROCK1, MAPRE2, SLC35E1, IER2, PSENEN

Column: srep05371-s1.pdf-9-Gene_Name_4
Caption: Supplementary InformationSupplementary Figure legends_Figures_Tables
Genes (86): IRF2BP1, RPS5, ZNF576, KIR3DL2, FOXA3, PRR19, TBC1D17, LILRA3, TRAPPC6A, ZBTB45, UMPS, HACD2, FCAR, AKT2, SEC13, SPHK2, WDR5B, PIH1D1, PSMC4, TMEM91, CEP97, CHMP2B, LIN7B, NAA50, EAF2, NLRP7, FUT1, TFPT, IZUMO2, TOMM70, CRELD1, CGGBP1, CD47, IFT57, PPP2R1A, ZSCAN1, IRGQ, AP2A1, ARL6, COQ8B, AP2S1, PROS1, QPCTL, ITGB5, NFYB, CD200, OPA3, WNT7A, NOP53, BLOC1S3, IGSF11, UBE2M, TMEM39A, CYTH2, SLC35A5, CHCHD6, VGLL4, ZNF805, TMEM160, CTU1, GBE1, SLC6A1, ZNF473, SNRPA, ALCAM, QTRT2, FAM162A, JAGN1, PVR, DPPA2, ZNF671, RABAC1, ZNF581, NR1I2, RPL32, RPL24, NAPA, SEC22A, ZNF304, TSEN34, IRF3, BAX, HCLS1, LILRA1, OR5K1, ATP6V1A

Column: srep05371-s1.pdf-10-Gene_Name
Caption: Supplementary InformationSupplementary Figure legends_Figures_Tables
Genes (87): ECHDC1, SERINC1, TBC1D19, CNKSR3, ZBTB2, DCUN1D1, DCAF16, FBXL4, UGDH, SNX3, ADGB, GRPEL1, NUS1, UFL1, GRXCR1, ZDHHC14, HEBP2, GNPDA2, RWDD1, VTA1, ZNF518B, FUT9, OSTM1, FAM162B, VIP, NKX3-2, ANAPC4, FAXC, GJA1, MRPS18C, TRAF3IP2, GINM1, MPC1, TSPYL4, PLAGL1, GTF2H5, ABRACL, MRFAP1, IFNGR1, AIG1, NT5DC1, MED23, KLHL32, TCF21, NDUFAF4, GJA10, LCORL, SOD2, HS3ST1, RPF2, PEX3, TMEM33, FIG4, RBPJ, TFB1M, RPS12, PLG, CCR6, LYRM2, PDSS2, CD38, HS3ST5, GPR78, CLVS2, POLR1D, RHOH, SYNCRIP, LAP3, HEY2, POPDC1, SLAIN2, SLC35A1, SMPD2, OCIAD2, UBE2K, PNRC1, LYAR, OPRM1, FBXO30, DHX15, PREP, UST, ANKRD6, MRPL18, WTAP, PACRG, PSMB1

Column: srep05371-s1.pdf-10-Gene_Name_1
Caption: Supplementary InformationSupplementary Figure legends_Figures_Tables
Genes (87): LSM6, NOAZFP, NAP1L5, TSPAN5, MAD2L1, ELMOD2, DCK, GRIA2, MGARP, CXCL11, SGMS2, TRAM1L1, RAB33B, TLR2, CYP4V2, TMEM184C, CHIC2, FBXW7, COPS4, NDNF, LRAT, EXOC3, KIT, THAP6, SPP1, TMEM165, CDKL2, GUCY1B1, IRF2, CCNI, FBXO8, PPID, DDIT4L, IL21, STBD1, ALB, METTL14, ANKRD50, IL2, METAP1, JCHAIN, SMARCA5, USP46, SUMO2, CBR4, HNRNPD, ODAM, CCNA2, TACR3, FRG1, SLC7A11, CXCL9, GK2, PARM1, HADH, ABCE1, INTS12, TPPP, CXCL3, NPY2R, ADGRL3, AGA, ELOVL6, NOA1, MSMO1, SLC25A31, IL15, UBE2D3, EDNRA, ABCG2, SRP72, HPGDS, HSD17B11, NUDT9, SAP30, NFKB1, MAPK10, PLA2G12A, ARFIP1, PPAT, EIF4E, PPP3CA, POLR2B, BANF1, NEUROG2, TLR3, PPM1K

Column: srep05371-s1.pdf-10-Gene_Name_2
Caption: Supplementary InformationSupplementary Figure legends_Figures_Tables
Genes (85): PIK3R1, DAP, SELENOP, SUB1, LMBRD2, HOMER1, PELO, FAM174A, SLC1A3, SMIM15, FAM169A, CDO1, NUDT12, BRD9, MBLAC2, MAP1B, ISOC1, RAD1, DCP2, DROSHA, BRIX1, ENC1, CETN3, CDK7, SEMA5A, NSA2, SLC25A46, SMN1, STARD4, ADCY2, CCDC127, HINT1, CCNB1, CMBL, TENT2, PPWD1, ELOVL7, CSNK1G3, TRIM36, RHOBTB3, AGGF1, TNFAIP8, ZCCHC9, KIF2A, MED10, SRFBP1, RAB3C, SETD9, IL6ST, RIOK2, AMACR, TSSK1B, ITGA2, NREP, SREK1IP1, GLRX, RGMB, ARRDC3, SNX24, LIX1, MEF2C, NIM1K, RPS23, PAIP1, OTULINL, NDUFAF2, HMGCS1, DTWD2, HNRNPC, FCHO2, LHFPL2, DEPDC1B, ARB2A, ST8SIA4, CCT5, RETREG1, PPIC, CCNH, UTP15, FGF10, GIN1, EFNA5, TENT4A, TTC33, PTGER4

Column: srep05371-s1.pdf-10-Gene_Name_3
Caption: Supplementary InformationSupplementary Figure legends_Figures_Tables
Genes (89): SNAP23, SKP1, CTDSPL2, PFDN1, SAR1B, IK, ATP6V0E1, KCNMB1, MFAP1, CCDC69, CDC42SE2, CSNK1A1, G3BP1, RASGEF1C, SLU7, MAT2B, APBB3, CHRNA7, MRPL22, SPRED1, IL3, EMC4, VDAC1, LECT2, PDLIM4, YIPF5, FUNDC1, PDIA3, THOC3, UBTD2, LRRTM2, TMEM87A, NSMCE3, SPINK9, CHRM5, CDAN1, MYEF2, MGAT1, SRP14, ITK, SPOCK1, FGF1, TTC1, DRD1, GANC, OIP5, GPR176, VPS18, GABRB2, ZMAT2, B4GALT7, MGAT4B, CDC23, UBLCP1, SCG5, NDN, HYPK, DUOXA2, UBE2B, MATR3, RNF14, WDR55, RBM22, DPH6, DUSP1, HIGD2A, CHP1, GRPEL2, NDFIP1, SAP30L, DCTN4, FAM53C, NIPA2, GABRA1, NDUFA2, UBE3A, HBEGF, RPL26L1, RMND5B, SNRPN, UQCRQ, LRRC57, PCDHB1, RARS1, EIF3J, GLRA1, GNPDA1, THG1L, CLK4

Column: srep05371-s1.pdf-10-Gene_Name_4
Caption: Supplementary InformationSupplementary Figure legends_Figures_Tables
Genes (89): OSGEP, RBM23, KLHL28, GDPGP1, FAM81A, MORF4L1, SLC25A21, WDR12, ABHD2, TRAPPC6B, MNS1, PRMT5, TMOD3, USP8, PAX9, SCG3, PIAS1, SEMA7A, BRMS1L, PLEKHO2, SEC11A, RAB8B, MRPS11, ALDH1A3, LRRC28, NEO1, EID1, CFL2, RSL24D1, GTF2A2, DTD2, ANP32A, TOX4, SKIC8, USP3, MEF2A, PSMA6, INSM2, RPS27L, COPS2, STARD5, SCFD1, COCH, RPL4, TM9SF1, CLPX, FBXO22, SENP8, LDHAL6B, PNP, ARHGAP5, TRIP4, NPTN, HACD3, RAB11A, SRP54, FAM177A1, IREB2, NEDD8, HECTD1, PML, ASB7, RAB27A, RPLP1, MIA2, RNASE1, G2E3, OR4F6, NTRK3, SV2B, SPTSSA, HEXA, SIN3A, RPS17, HMG20A, IMP3, GABPB1, RGMA, SEC23A, NGDN, SNX1, TPPP2, SCAMP5, SMAD3, RNASE4, PIP4P1, PDE8A, KLHL25, AP3S2

Column: srep05371-s1.pdf-11-Gene_Name
Caption: Supplementary InformationSupplementary Figure legends_Figures_Tables
Genes (87): LSM3, PEBP1, TCP11L2, UNC119B, SDS, THAP2, HCAR1, CFAP73, HSP90B1, SLC35E3, ABCB9, RNF34, TPH2, MAPKAPK5, MRPS25, SLC25A3, LLPH, DRAM1, MMADHC, CHST11, OSBPL8, RPLP0, TMCC1, RFLNA, DDIT3, RAB35, TMPO, RPN1, SPOPL, USP15, EPYC, POLR3B, PPP1R12A, QTMAN, MED13L, GP9, SART3, PRDM4, KCTD10, DDT, PIP4K2C, NDUFA12, TBK1, NUP37, ISCU, IL22, PTPN11, CAND1, NOC4L, ZDHHC17, RAP1B, RNF10, MBD5, COX7C, ARHGAP15, LYZ, EEF1AKMT3, PIWIL1, CNOT2, DYRK2, BRAP, MSRB3, NTN4, RAN, MDM2, TPRA1, CDK17, CCDC174, XPOT, TRAFD1, RILPL2, RFC5, PXMP2, SCYL2, GIT2, KRR1, CHCHD4, METAP2, TESC, USP30, PPP1CC, RFX4, VPS33A, GEMIN7, PLXNC1, H1-10, NUDT4

Column: srep05371-s1.pdf-11-Gene_Name_1
Caption: Supplementary InformationSupplementary Figure legends_Figures_Tables
Genes (89): OSGEPL1, CYBRD1, SLC39A10, SF3B1, COQ10B, HYCC2, TYW5, ASNSD1, RPRM, MFSD6, NABP1, PHOSPHO2, NCKAP1, CREB1, CAVIN2, BBS5, DPP4, DUSP19, CRYBA2, CERS6, NAB1, CAB39, CD28, ARL6IP6, CRYGD, MOB4, ASB1, TM4SF20, SLC25A12, GCA, ARPC2, RPE, SESTD1, INHA, PSMD14, GORASP2, NYAP2, IKZF2, COL3A1, SPATS2L, ACVR1C, TWIST2, PPIG, PID1, NUP35, PDE6D, RFTN2, COPS7B, GPD2, XRCC5, CACNB4, UGT1A1, DYNC1I2, PRKRA, STK16, OLA1, METTL21A, HOXD12, PLCL1, CNPPD1, WDSUB1, LANCL1, TFPI, ATP5MC3, NR4A2, CMKLR2, PSMD1, ITGAV, DNAJB2, GTF3C3, OTOS, SCG2, BMPR2, GPR35, ZC3H15, DLX1, KCNJ3, ORMDL1, TMEM237, SLC4A10, TNFAIP6, NFE2L2, AAMP, KLHL23, CLK1, PDE1A, CSRNP3, UBE2E3, EEF1B2

Column: srep05371-s1.pdf-11-Gene_Name_2
Caption: Supplementary InformationSupplementary Figure legends_Figures_Tables
Genes (90): ANXA4, IL1B, MRPL33, ACTR1B, INSIG2, LRATD1, POLE4, CKB, MGAT4A, SOCS5, SRSF7, PREPL, XPO1, LYG1, TMSB10, DDX1, RPL31, MCM6, EPCAM, PDCD1, YIPF4, MRPS9, PPP1CB, MAT2A, PDIA6, FOXN2, EHBP1, SNX17, RNASEH1, ST3GAL5, EIF5B, PTPN4, FAM161A, SELENOI, CXCR4, DPY30, MTA3, PEX13, TTL, DNAJC27, MYT1L, MPHOSPH10, RPS27A, SLC20A1, MRPL53, CCT7, CREG2, SPRED2, COX7A2L, KCNIP3, INPP4A, HNMT, SERTAD2, TIA1, C1D, UGP2, REG1B, LAPTM4A, CFAP36, GPR75, RPS7, MPV17, TIMCC, IMPACT, STAMBP, ATRAID, IAH1, ERLEC1, TSN, CNRIP1, PELI1, SLC8A1, COA5, BOK, KIF3C, DPP10, EHD3, ROCK2, RETSAT, CYP1B1, CIAO1, SUPT7L, EIF2AK2, PPM1B, LRRTM1, RNF103, HADHA, CHAC2, PREB, IFT172

Column: srep05371-s1.pdf-11-Gene_Name_3
Caption: Supplementary InformationSupplementary Figure legends_Figures_Tables
Genes (87): MRPL16, KDM2A, FTH1, CYP2R1, RNF141, OR10A6, TRIM22, RPS13, TIMM10, GPR137, PGAP2, PHF21A, SSH3, ERCC3, PSMA1, BTBD10, TBC1D10C, TMEM179B, LTO1, FAM168B, SWAP70, IMP4, COMMD9, OR10Q1, BMAL1, RIC3, ANO3, FAM89B, FRMD8, NDUFS3, EHD1, MRGPRX2, KLC2, CCDC85B, LMO2, SDHAF2, GPHA2, GLYAT, ELF5, BET1L, RASGRP2, TOLLIP, PDE2A, DNAJC24, MRPL49, CARS1, ILK, DDB2, GAS2, SLC35C1, OR4B1, PGA4, TSG101, MZT2B, PLAAT3, COX8A, BSCL2, SVIP, CFC1, TTC9C, OR5AN1, TMX2, YIF1A, LIN7C, OR52W1, CDC42EP2, CHRM1, API5, HARBI1, METTL15, FAU, STX5, TRIM68, ALKBH3, DKK3, PACSIN3, TRIM44, FKBP2, POLR2D, KMT5B, SSRP1, CFL1, PRPF19, OR2D3, SCGB1D1, LDHA, LIMS2

Column: srep05371-s1.pdf-11-Gene_Name_4
Caption: Supplementary InformationSupplementary Figure legends_Figures_Tables
Genes (86): ZBTB16, SURF6, TMEM126B, DLAT, TAF1D, FAM163B, SIAE, SLC35F2, SRSF8, RPL35, ZER1, AAMDC, IZUMO1R, ATP5MG, SERPINH1, SDHD, RNF26, FAM78A, OR1Q1, PAFAH1B2, NTNG2, REXO2, SESN3, HMBS, OR10G7, FAM181B, GLE1, RBM7, VPS26B, MED27, BARX2, RPS2, CCDC90B, AASDHPPT, CASP4, SC5D, TMEM203, TMEM45B, SIRAL1, WDR38, OR8B8, LRRC8A, ACER3, OR6X1, EED, SRPRA, SPTAN1, CTSC, ZBTB26, ACAT1, SPCS2, AQP11, RAB6A, ANKRD49, HSPA8, ARCN1, BIRC2, NDUFC2, LIPT2, PRCP, FAM76B, ZMYND19, ESAM, AIF1L, LCN9, RPS3, PAAF1, CHORDC1, OAF, PGM2L1, URM1, CWC15, CBL, PATE4, ELMOD1, DCUN1D5, NRGN, TMEM126A, CD3G, JRKL, STT3A, UCK1, PICALM, UBASH3B, JAML, CASP12

Column: srep05371-s1.pdf-12-Gene_Name
Caption: Supplementary InformationSupplementary Figure legends_Figures_Tables
Genes (91): SEC62, SMC4, EHHADH, FOXP1, OXTR, CHDH, MOBP, CAV3, SPCS1, APEH, SCHIP1, TMA7, BAP1, NCKIPSD, MYD88, TM4SF18, SNRK, KLHL24, LAMB2, MITF, COMMD2, PLSCR4, RAP2B, AP2M1, LYZL4, ELP6, GLT8D1, TMEM89, CRBN, GXYLT2, PHF7, SEC22C, WDR82, GFM1, USP13, UBA3, TNIK, P2RY1, MME, KCNAB1, TADA3, EIF5A2, GNB4, CAMK2N2, RBM15B, RPSA, MFN1, MLF1, TEX264, SPTSSB, GMPPB, TBCCD1, OGG1, EDEM1, GMPS, NDUFB5, CCR5, TNFSF10, EBLN2, PDE12, EIF2B5, ZNF501, ZMAT3, ARF4, DNAJC19, SUCLG2, SLC25A26, PDCD10, ABCC5, SACM1L, TRA2B, TMEM41A, BHLHE40, IP6K1, FAM107A, FHIT, PCBP4, SETD5, B3GALNT1, SSR3, ARL6IP5, NLGN1, LRRN1, CAMKV, CLDN11, ENTPD3, GPR160, CYB561D2, SLMAP, IL12A, LXN

Column: srep05371-s1.pdf-12-Gene_Name_1
Caption: Supplementary InformationSupplementary Figure legends_Figures_Tables
Genes (87): METTL22, GDE1, OXNAD1, CBLN1, ZC3H7A, UBN1, TRPC1, EIF4A2, ARL2BP, BCKDK, CREBBP, CDR2, ATP2C1, UBFD1, MSL2, NPW, INO80E, CACNG3, TBC1D24, THUMPD1, TMC7, CMC1, PYDC2, SLC38A7, RRN3, TMEM114, FAM234A, METTL6, LRRC3B, TBC1D5, MB21D2, CDIPT, TUFM, DPH3, RBP2, BFAR, TGFBR2, CMTM7, IL20RB, EEF2KMT, PHKB, RNF40, SNX20, ATP1B3, UQCRC2, PAQR9, ORAI3, LCMT1, TM4SF19, OR1F1, CMTM6, ARMC8, TMEM108, CLDN1, UBP1, DBR1, PAGR1, FLYWCH2, RAB5A, CD2BP2, RPGRIP1L, TFDP2, CES5A, ORC6, ANAPC13, MT3, GINS3, AZI2, MT1E, FAM43A, FAIM, TMEM219, TOP2B, ROGDI, SLC35G2, FGF12, NUDT16, IL1RAP, NDUFB10, SEPHS2, SATB1, E4F1, ST6GAL1, UBE2E2, NCBP2, NMRAL1, ZNF200

Column: srep05371-s1.pdf-12-Gene_Name_2
Caption: Supplementary InformationSupplementary Figure legends_Figures_Tables
Genes (88): GRB10, E2F4, MX2, NUDT7, PARD6A, GFOD2, AZGP1, CHCHD2, CDH11, TPST1, COTL1, PLA2G15, STARD3NL, FBXO31, CLDN14, ZDHHC4, YKT6, RAMP3, ACTB, PAPOLB, CLEC18A, VSTM2A, KRTAP12-4, NUDCD3, ST3GAL2, ELMO1, YAE1, PSMA2, CYB5B, GABPA, SDR42E1, TMED4, FAM20C, IFNAR1, FIS1, ADAMTS1, YBEY, LCA5L, USP16, HP, CBFB, NOB1, IFT22, ADAT1, FOXC2, CDH8, BTG3, VKORC1L1, ZKSCAN1, PPIA, BRI3, LRRC3, ATP5PF, CMTR2, COX19, TMEM50B, HSPA13, CBR3, DHX38, KRTAP8-1, PDP2, TMEM231, PSKH1, COA1, TMEM248, DPEP1, ZBED8L, SETD4, KIAA0513, IGFBP3, KDELR2, PDAP1, DYRK1A, RANBP10, SOD1, CPSF4, GALNT17, MRPS17, IL34, MPHOSPH6, CKLF, CCT8, PKNOX1, PRMT2, DPEP3, DRC4, CASTOR2, BAZ1B

Column: srep05371-s1.pdf-12-Gene_Name_3
Caption: Supplementary InformationSupplementary Figure legends_Figures_Tables
Genes (88): SEPTIN7, ACTR3B, IFRD1, SOSTDC1, TNPO3, TMEM106B, ICA1, NPVF, DUSP22, MTPN, NCAPG2, TMEM196, FAM50B, COL1A2, KLHL7, CDK5, HTR5A, TAX1BP1, CHPF2, CLDN12, ARL4A, AGR2, BET1, ANKMY2, ELAPOR2, GGCT, GNG11, FERD3L, RHEB, PSMG4, CDK6, DYNC1I1, PRSS37, AGK, BPGM, FAM133B, COXFA4, DNAJB6, DNAJC2, NRN1, SEMA3C, HBP1, SLC35B3, CBLL1, GIMAP4, MEST, IMMP2L, CALU, HYCC1, KRIT1, TAC1, TAS2R39, GPR85, TCAF2, SP4, NDUFA5, CBX3, GPR37, CTTNBP2, CHN2, RPA3, NAA38, MRPS33, EXOC2, TRIM24, EZH2, ORC5, OR2A2, RINT1, PHTF2, KCND2, KBTBD2, UBE2H, NUP42, LSM5, ZNF862, FAM3C, MIOS, RSBN1L, SRPK2, INMT, RP9, NPSR1, MKLN1, GCC1, ABCB1, FKBP14, DMTF1

Column: srep05371-s1.pdf-12-Gene_Name_4
Caption: Supplementary InformationSupplementary Figure legends_Figures_Tables
Genes (82): XPO5, SUPT3H, FAM8A1, MYO6, SACK1B, H2BC12, TPBG, CCDC167, FBXO9, DXO, RPL7L1, PRSS35, PRL, KHDC1, CDC5L, MRPS18B, CYB5R4, RNF5, H2BC14, H3C4, CRISP1, ELOVL4, GPX6, PSMB9, H2AC8, POU5F1, LCA5, RPS10, PRRT1, CCND3, ENPP4, H2AC6, GFOD1, TAF11, PRIM2, IL17F, H2BC17, PHACTR1, TMEM170B, MRAP2, MRPS18A, HFE, LY6G6C, GLYATL3, MICB, NEU1, RNF144B, MMUT, EEF1A1, CD9, GNL1, GMNN, DDR1, CD2AP, FLOT1, GLO1, H1-3, OR14J1, H2BC9, CMTR1, ACOT13, RPP21, ID4, CDC50A, GPX5, LRRC1, POLR1H, H2BC11, IRAK1BP1, TCF19, LSM2, MYLIP, SLC39A7, LMBRD1, CD83, ZNF322, GTPBP2, TREML1, H2AC7, TRIM27, STK38, MAD2L1BP

Column: srep05371-s1.pdf-13-Gene_Name
Caption: Supplementary InformationSupplementary Figure legends_Figures_Tables
Genes (69): RPS29, GOLGA5, RDH12, ADCK1, TRMT61A, PSMA3, RAP2C, JKAMP, FNTB, GPC4, ZBTB25, SIVA1, SETD3, PNMA1, SUSD6, GNPNAT1, GSKIP, MNAT1, SLC39A9, TDP1, NEK9, CPSF2, SNAPC1, GPHN, THOC2, AP5M1, KCNK10, VRTN, C1GALT1C1, DHRS7, ADAM21, FCF1, IFI27, CINP, ERH, SAV1, RHOJ, PPP2R5E, WDR44, AHSA1, PAPOLA, DAAM1, TSHR, ZC3H14, MLH3, ZNF596, ERO1A, TRMT5, DLST, OTX2, GPX2, WDR20, CGRRF1, FERMT2, SYNJ2BP, FLRT2, RPL10L, PLS3, TMEM229B, DIO2, GTF2A1, NRDE2, ESR2, CRIP1, VTI1B, FBXO34, RDH11, MIDEAS, DIO3

Column: srep05371-s1.pdf-13-Gene_Name_1
Caption: Supplementary InformationSupplementary Figure legends_Figures_Tables
Genes (67): LRRC69, MAGEC2, DCAF4L2, TMEM70, RB1CC1, RNF122, MTDH, LRP12, CA2, MRPS28, TOX, ANKRD46, PDE7A, EIF3E, AZIN1, COX6C, MAK16, THAP1, INTS6L, TRAM1, PABPC1, PCMTD1, TCEA1, ARFGEF1, RPS20, RPL7, CIBAR1, NBN, POLB, ANGPT1, IDO1, VCPIP1, ALKAL1, SOX3, TP53INP1, ARMC1, GGH, YWHAZ, NCALD, RTL8C, PKIA, SNAI2, UBXN2B, SDC2, EMC2, ERLIN2, TM2D2, RALYL, ARHGEF6, MCM4, PI15, UBE2W, CHMP4C, GINS4, VIRMA, GOLGA7, LDOC1, SLC25A32, SLC20A2, STMN2, CLVS1, TMEM74, RAB2A, COPS5, FABP12, DUSP26, UBE2V2

Column: srep05371-s1.pdf-13-Gene_Name_2
Caption: Supplementary InformationSupplementary Figure legends_Figures_Tables
Genes (70): PRPF18, HACD1, PAPSS2, PPP1R3C, CSTF2T, ZNF22, FAS, DDX50, IFIT2, CUL2, DEK, RBM17, NRP1, DNAJC1, CHCHD1, PCBD1, CACNB2, KIN, MINDY3, ZNF32, ANXA7, SGMS1, CXCL12, PPP2CB, LRRTM3, DKC1, MOSPD1, GRID1, UBE2D1, MBL2, GHITM, OR13A1, CCAR1, OGDHL, G6PD, OPTN, DDIT4, PTEN, EGR2, ECD, CDNF, RPS24, C1QL3, CSGALNACT2, CISD1, MRPS16, TMEM254, DCLRE1C, ATAD1, HNRNPH3, CYP26A1, PPIF, SFTPA1, GTF2E2, LRRC20, RAB18, CETN2, KCNMA1, ADK, TIMM23, COMMD3, ZNF365, SNCG, ARL5B, SLC6A8, VDAC2, IDE, ARHGAP12, CDK1, MACROH2A2

Column: srep05371-s1.pdf-13-Gene_Name_3
Caption: Supplementary InformationSupplementary Figure legends_Figures_Tables
Genes (70): SCML2, SPRN, AP1S2, MAGEB10, MTM1, CCDC172, GSTO1, FAM53B, PABPC5, NKX6-2, ZC4H2, H2BW1, SCML1, AMELX, OAT, APEX2, HUWE1, XAGE5, TRIM8, BCCIP, RBBP7, MAGEH1, CACUL1, GPAM, RAB9A, CLTRN, PCDH19, SERPINB6, DCAF8L2, SMNDC1, EIF1AX, FOXP3, TMSB4X, UPRT, NLGN4Y, SPIN3, DUSP21, PRKX, ATP5MK, GPR34, RS1, HTRA1, DRP2, PNPLA4, FTHL17, CYP2E1, CXCR3, APOBEC3A, WBP1L, MRPL41, TGIF2LX, NAP1L3, EDA2R, PRKCQ, MCMBP, WDR11, GLRA2, PHKA1, NONO, PRRG1, MGMT, TRUB1, PCGF6, MAGED4B, BAG3, PDCD4, RLIM, GPR173, PGK1, FAM156A

Column: srep05371-s1.pdf-13-Gene_Name_4
Caption: Supplementary InformationSupplementary Figure legends_Figures_Tables
Genes (65): LEPROTL1, ZNF7, CCDC25, TUSC3, PTP4A3, TRIB1, INTS10, AKR1E2, CCAR2, BLOC1S2, AVPI1, SLC25A28, LGI1, UTP23, LDB1, AGPAT5, GPAA1, ACTR1A, MRPL13, NTAQ1, GFUS, ZMYND11, ERLIN1, KCNIP2, NAT2, LARP4B, TAF2, SYBU, ZNF250, SPAG11B, FBXW4, WDR37, DERL1, FGF17, MYC, PEBP4, LBX1, NDUFB8, TNKS, MXI1, CYP2C18, FZD3, FBXO32, PNMA2, XPNPEP1, ST3GAL1, CLN8, FRA10AC1, CYRIB, EXOSC4, ENY2, CNOT7, CUEDC2, GPIHBP1, NEFL, EXT1, ADRA1A, POLL, RNF139, BNIP3L, TRIM35, ABCC2, CWF19L1, CTSB, DNTT

Column: srep05371-s1.pdf-14-Unnamed_0
Caption: Supplementary InformationSupplementary Figure legends_Figures_Tables
Genes (87): GADD45A, EYA3, CDC20, RNF11, GPN2, JAK1, KPNA6, ST6GALNAC3, RERE, IGSF21, ALPL, PCSK9, CPTP, RPL22, MOB3C, SFN, GNB1, NCDN, MECR, ADD1, RPF1, LURAP1, CMPK1, SMIM12, DIRAS3, CELA3B, EMC1, ELAVL4, LRRC8D, CDKN2C, MTF1, DHRS3, MACO1, ZNF436, SNRNP40, TNFRSF1B, YTHDF2, SGIP1, PIGK, LSM10, PDE4B, GPX7, MRPL20, CD52, SPATA6, FPGT, EIF2B3, MEAF6, GTF2B, SSBP3, PRDX1, HECTD3, MAEA, RER1, RHCE, ELOVL1, DDAH1, ATG4C, FGR, LRRC40, SPSB1, RABGGTB, RIMKLA, LEPR, ZNF593, TRNP1, KDM1A, LRRC8C, FAF1, AK5, ZRANB2, TRAPPC3, NECAP2, SRSF4, PPT1, VAMP3, TMEM59, FHL3, SLC2A1, ZBTB17, TTLL10, ATP6V0B, GALE, TNNI3K, CTNNBIP1, DIO1, PGM1

Column: srep05371-s1.pdf-14-Unnamed_1
Caption: Supplementary InformationSupplementary Figure legends_Figures_Tables
Genes (89): CREB3L4, DENND2D, EPHX1, TRIM11, KCNH1, WDR77, PSMA5, RAB13, FCGR1A, SYT2, B3GALT2, OLFM3, ATP1A2, BRINP3, REN, CHTOP, OLFML3, PFKFB2, RHBG, GUK1, GSTM3, EDEM3, SHC1, CD2, AHCYL1, TNNT2, RWDD3, DUSP10, MRPL24, POGZ, PEA15, CA14, KCTD3, CNTN2, GNAQ, KLHDC8A, TMCC2, ASPM, EXTL2, SLC30A7, EIF2D, KCNA3, SMCP, AVPR1B, PYCR2, LRIF1, CD1B, LBR, UHMK1, HAPLN2, MRPL9, CAMSAP2, ZC3H11A, NUCKS1, SLC25A24, PRMT6, CD1D, DBT, F11R, ATP1A1, WDR3, ELK4, CD58, TRAF3IP3, CTTNBP2NL, NCSTN, TRIM45, PROX1, ETNK2, GPR37L1, RGS1, UTP25, BTG2, PSEN2, SLC16A1, IRF6, ACP6, KCNA2, TGFB2, PRCC, IVNS1ABP, CAPN2, PSRC1, HENMT1, S100A10, CERS2, TIMM17A, SIKE1, EFNA3
